Paper: PMC8809022
Source: Rummagene, which extracts columns of genes from supplementary tables. Genes are given as human symbols even where the study used another organism, and not in the table's order.

Column: 12916_2022_2246_MOESM2_ESM.xlsx-File_S3-Biological_relevance
Caption: results of which 305 were evaluated in full text and 115 records were excluded [1**2**]  Additional file 2: File S1. List of excluded studies and reason for exclusion. File S2. List of distinct exposures per exposure category. File S3. Evidence base. Table S1. Description of instrument characteristics by exposure category. Table S2. Summary results of the main and sensitivity Mendelian randomization (MR) analyses by exposure category and cancer group. Table S3. Grading of the evidence based on the sensitivity analysis by excluding the results from the MR-Egger test
Genes (68): ACLY CETP ALPI ARRB1 NOTCH1 C1GALT1C1 PCSK9 ENG ABO NPC1L1 LMAN2L LIFR BAK1 TNS2 KDR IL3RA CXCL10 PDIA6 SELE GFI1 B3GNT2 ADGRF5 THSD1 CHST15 FAM177A1 IGF1R THADA PDILT STOM HMGCR KCNQ1 CYP24A1 CRP CARS1 GFRAL PDIA5 ADIPOQ ADH1B FAM3B CRYBB2 JAG1 GATA3 GP1BA MET DSG2 CASR THPO CDH5 DOCK9 CHI3L1 IL6ST AVPR1B INSR CD209 AHSG AGAP2 CHST11 IL6R PRSS23 AHRR F2RL3 SELP ALPG TMPRSS11D CD36 TEK GLCE TLL1
